Source: Rummagene, which extracts columns of genes from supplementary tables. Genes are given as human symbols even where the study used another organism, and not in the table's order.

Genes (34): CREB1, CRP, CARD6, CTLA4, EMSY, ATG5, CDKAL1, C9orf72, IL17F, CST5, FAS, IFNGR2, CCR6, EYA4, ERAP1, CCR10, CTNNA2, CD40, IL12B, DEFB4A, CSF3, CXCL8, CASP9, CCL20, CD14, AGBL4, ATG16L1, CHUK, CD84, CSF1, CXCL5, ADAM33, CXCL1, CNTN5
Column: EXD-33-e15152-s001.docx-0-Gene

Genes (25): IL2, IL20, HLA-DRA, CSF2, HTR2A, IL12A, HLA-DPB1, IL21, HLA-DPA1, FCGR2A, GBP6, IL17RA, IL10, IL19, HLA-DQA1, IL17RC, IL17A, IL12B, HERC2, IL1RN, IL1B, HLA-E, IFNA1, IL17F, IL13
Column: EXD-33-e15152-s001.docx-1-FBXL19

Genes (32): IL27, IVL, MICA, LMO4, IL6, MAP3K1, IL4, IRAK3, LELP1, IL22, PGLYRP4, PDE4A, HLA-C, IL23R, LCN2, IL36A, NLRP3, PRKACG, PDE4D, PLIN2, IL6R, KLRD1, ITGA7, IL7, OCA2, KRT16, PSORS1C1, IL4R, MAPK1, ITGA4, PTPRC, PDE4B
Column: EXD-33-e15152-s001.docx-2-IL21

Genes (32): STAT4, TYK2, TRAF1, VEGFA, TNF, S100A8, TLR4, ZNF816, STAT3, TRAF6, SPATA2, TLR10, WDR27, TNFRSF1B, SLCO1C1, SLC22A4, SERPINB3, SLC12A8, S100A7, TLR2, TNIP1, TGFB1, STAT5A, TLR9, TNFRSF1A, ZFP90, RUNX1, SLC9A8, TF, TIRAP, TNFAIP3, TLR5
Column: EXD-33-e15152-s001.docx-3-PTTG1_miR-146a

Genes (17): FBXL19, CCL20, PDE4D, SLCO1C1, ATG16L1, SLC22A4, TGFB1, IL17F, LELP1, ATG5, TYK2, NLRP3, TF, STAT3, IL12B, IL19, IL10
Column: EXD-33-e15152-s001.docx-6-Gene

Genes (15): IL12B, S100A7, CXCL8, TYK2, IL17RC, CSF1, S100A8, TNFRSF1A, TNFAIP3, PDE4D, IL23R, NLRP3, PDE4B, STAT3, ATG5
Column: EXD-33-e15152-s001.docx-7-Gene

Paper: PMC11605493
